Gene lists read by software from the paper's tables and supplementary files (Rummagene). Names were converted to human gene symbols, whatever the organism studied; row order is not kept.

Genes (126): GSR, SMAD3, KRT8, SLC3A2, CYP2D6, IGFBP3, RUNX2, SPP1, CAV2, PRKCD, LY96, ABHD2, ATG13, ABCG2, HMOX1, PIM2, DDIT4, CSF2, TLR6, MAP2K6, EIF5B, HSPA1A, OAS1, HSPA8, TNFRSF10B, TNFRSF21, PIR, FTH1, KIF3A, TERT, CELSR2, GBP1, OAZ1, TXNRD1, ABCB6, MYLIP, MX1, NUPR1, DDIT3, NFE2L3, CXCR3, PRKAG1, IGF2, MAP1B, NPM1, CCR1, CENPN, HSPB1, DNAJB9, SNAI1, DDB2, CX3CR1, SMAD7, ETV5, CDK9, P4HA1, MACO1, LAMTOR3, PDGFB, DNAJB1, PMAIP1, TYMP, IRF8, APOL3, DFFA, TMPRSS2, ATF4, CDK5R1, ID1, HSPH1, SLC7A11, PER1, PPID, EGR1, BMF, CYCS, SERPINH1, GCLM, AKR1C3, ANLN, CCND2, MCM7, ADAM17, DNAJB2, CD83, SQSTM1, HAND1, AKT1S1, DISP1, FOXE1, IRAG2, HSPA4L, SLC45A3, TNFAIP3, NFAT5, HEYL, NKX2-5, CDC14B, TXNIP, MDM2, CACNG4, PRDM1, TLR4, FOSL1, EAF2, DNAJA1, IL10RA, BCOR, CALML3, CD24, DUSP5, CXCL10, HSPA1B, CCND1, FGFR2, PRKACB, JMJD6, MRE11, TMEM116, PIM1, TIRAP, WNT10A, BAG3, CXCL12, SPRY1, NQO1
Column: Supplementary_Data1.xlsx-Foglio1-Table_SI_List_of_differentially_deregulated_genes_targeted_by_tomentosin_in_RPMI-8226_cell_line
Caption: to be differentially expressed. Specifically, 71 genes were upregulated and 53 genes were downregulated (**Table SI**)

Paper: PMC8522960
